Paper: PMC13782943
Source: Rummagene, which extracts columns of genes from supplementary tables. Genes are given as human symbols even where the study used another organism, and not in the table's order.

Column: mmc5.docx-3-Name
Genes (9): TGFB1 IL10 IL1B GAPDH TNF SIRT6 PPARG S100A11 MRC1
